Paper: PMC11169846
Source: Rummagene, which extracts columns of genes from supplementary tables. Genes are given as human symbols even where the study used another organism, and not in the table's order.

Column: fmolb-11-1395721.nxml-TABLE_1-Gene
Genes (10): B2M CFD DCN EEF1A1 GSN MFAP4 MGP RPL28 RPLP1 RPS19

Column: fmolb-11-1395721.nxml-TABLE_2-Gene
Genes (10): B2M BTG1 CXCR4 EEF1A1 HLA-A HLA-B HLA-C RPL28 RPLP1 RPS19

Column: Table1.XLSX-Supplementary_Table_S1-Supplementary_Table_S1_T-test_results_for_100_genes_selected_using_mRMR_algorithm_for_Normal_vs_Cancer; Table1.XLSX-Supplementary_Table_S2-Supplementary_Table_S2_T-test_results_for_100_genes_selected_using_mRMR_algorithm_for_Cancer_HPV-_vs_Cancer_HPV
Genes (99): ABCA8 ABI3BP ACKR1 ADAR ADH1B ANGPTL1 AQP7 ARPC3 ATP5F1E B2M BMP4 BTG1 CAVIN2 CD34 CD37 CD7 CFD CIB1 CILP CNN2 COPE CREM CXCL12 CXCR4 CYBA CYBRD1 CYTIP DCN DPT DUSP4 EBF1 EEF1A1 EPSTI1 EZR F10 FAM177A1 FBLN2 FBLN5 FHL1 FXYD1 GDF10 GPSM3 GSN HLA-A HLA-B HLA-C ICAM3 IDH2 IL2RG ISG20 LIMD2 LRRN4CL LTBP4 MFAP4 MGP NDUFB11 NOVA1 OAZ1 OST4 PDGFRL PIM3 PLAC9 PLPP3 PRELP PSME1 PTGIS RAC2 REL RELB RHOG RHOH RPL28 RPLP1 RPS11 RPS15 RPS15A RPS19 RPS26 SARAF SCARA5 SERP1 SLC16A3 SOD3 SPARCL1 SSPN SUB1 TGFBR3 TIGIT TIMP3 TNIP1 TNXB TXNIP UBB UBC VEGFD VIT VOPP1 WIPF1 YPEL5
